Paper: PMC6849835
Source: Rummagene, which extracts columns of genes from supplementary tables. Genes are given as human symbols even where the study used another organism, and not in the table's order.

Column: JTH-17-951-s002.xlsx-Suppl_Table_1-Supplementary_Table_1_Primer_sequences_used_for_qPCR
Caption: master mix (Thermofisher Scientific), 20 ng cDNA template, and 200 nmol/L primers (see Table **S1**)  Click here for additional data file
Genes (10): VEGFA, GAPDH, VIM, SNAI2, ACTB, CXCL8, SNAI1, SOX9, CCL2, CDH1
